Paper: PMC7084447
Source: Rummagene, which extracts columns of genes from supplementary tables. Genes are given as human symbols even where the study used another organism, and not in the table's order.

Column: ijms-21-01666.nxml--BER_Genes
Caption: and c.1196A>G of XRCC1 and c.977C>G of OGG1 are significantly associated with AD risk (**Table 2**)  Alteration of BER genes in PBMCs of AD patientsOGG1MUTYHNEIL1APE1PARP1XCCR1POLD1
Genes (6): POLD1, APEX1, OGG1, MUTYH, PARP1, NEIL1
